Paper: PMC13511385
Source: Rummagene, which extracts columns of genes from supplementary tables. Genes are given as human symbols even where the study used another organism, and not in the table's order.

Column: v1.xml-Table_1-Gene
Genes (14): FUT1 FUT2 MMP1 MMP10 MMP3 MMP9 NEU1 NEU2 NEU3 NEU4 ST6GAL1 ST6GAL2 ST6GALNAC1 ST6GALNAC2
